Paper: PMC11748493
Gene lists read by software from the paper's tables and supplementary files (Rummagene). Names were converted to human gene symbols, whatever the organism studied; row order is not kept.

Column: msystems.01106-24-s0001.docx-0-Gen_symbol
Genes (13): ASAH1, C1QTNF5, CCDC89, CCL14, CLCA1, ENTPD5, KAT2A, MAN2B1, PDGFRB, SLC45A3, TIFAB, TRNAU1AP, UNC13C

Column: msystems.01106-24-s0001.docx-1-Gen_symbol
Genes (14): ANGPT4, FERD3L, GALR2, GAPT, GPR78, HTR3E, IMPG2, OR51D1, OR8U1, PROKR2, SOX10, TMPRSS7, TRIM77, WFDC9

Column: msystems.01106-24-s0001.docx-2-Gen_symbol
Genes (14): ABCA10, APOL3, BCL6B, C1QTNF5, CLCA1, EFCC1, KCNAB3, LIM2, LIN28A, NYAP1, SHC4, TRPV4, UNC13C, UNC5B

Column: msystems.01106-24-s0001.docx-3-Gen_symbol
Genes (13): CCL2, CCL20, CCL7, CCL8, CXCL1, CXCL13, CXCL3, CXCL8, IL6, MPHOSPH9, RGS1, SOCS3, TNFAIP6

Column: msystems.01106-24-s0001.docx-4-Gen_symbol
Genes (15): CLEC12A, CLRN1, CNR1, DEPDC4, DSC3, F13A1, GPA33, MS4A3, MS4A6A, NMUR1, RET, SERPINB10, SERPINI2, SLC40A1, TMOD1
